Paper: PMC10121556
Source: Rummagene, which extracts columns of genes from supplementary tables. Genes are given as human symbols even where the study used another organism, and not in the table's order.

Column: 41598_2023_33759_MOESM3_ESM.xlsx-GeneCards-Gene_Symbol
Caption: (Cytoscape plugin) to screen for key genes. The set of autoinflammatory genes (Supplementary Table **2**)  Supplementary Table 2
Genes (495): RNASEH2C TLR3 DPEP1 TLR4 IL27 DYNLT1 RPTOR BANF1 DKK1 RBCK1 S100A8 HLA-B C5AR2 NLRC5 S100A9 TPPP2 PSMB8 NLRP13 TAPBPL SLC7A7 PSMD12 IL19 FASLG ADAR INS HSPA8 P2RX3 ITGB2 LCE3B P2RX2 CD14 RAB27A ACTR3 PSMB4 ZNF711 FCGR3A PAH SERPINA3 IL37 SELL PIK3CA RIPK3 IL4 CLEC2D STAT5A LEP SERPINE1 RHOA P2RX1 RNASEH2B IL38 PTPN6 MLANA PSMB10 SPHK2 MEGF6 IFNGR2 PPP6C CSF2 NOS2 ADA2 TBK1 FFAR1 BAG4 RNASE3 LCN2 ATRIP MMP26 ALB CASP6 NLRP3 C1orf141 SPP1 CSF3 STAT1 CD1A TNFSF13B TLR9 C5AR1 IL1A NFKBIA CTLA4 SLC11A1 L1TD1 NLRP6 TICAM1 GZMM KITLG CARD16 CYP27B1 PSMG2 MEFV IRF3 TIRAP ANXA5 IVNS1ABP CD28 PLCG2 TREM1 SUMO3 SCGB1A1 MAPRE2 IL15 FOXP3 IL13 NGLY1 CSF1 TNFSF11 ICOSLG CRP TYR PSMA3 PYDC1 UBA1 IL6ST PLA2R1 IKBKG CD2 FCGR1A CYBC1 PSMC5 UBA7 NLRP5 MMP1 CCR5 CD1C SAA1 BBOX1 VDR PTGS2 MAVS CCL3 LTA IKBKB SEMA3A MMAB IL22 CIRBP MAP3K14 PSTPIP2 NLRP1 USP18 SELP IL36R IL12RB1 TGFBR1 TRPM2 TREX1 MYG1 CXCL10 FAS XBP1 FFAR4 SIGLEC5 TYRP1 PTPN22 HLA-A NFKB1 DRC11L TRAP1 OTULINL BGLAP CFI ALPL ITPKC AZU1 P2RX6 YWHAB TXN MVK PTS ZFYVE16 RIPK1 DPP9 CD1B IL5 S100A12 GZMA BTNL2 ADAM17 ITGAX SKP2 IL25 ALOX5 RAC1 TG SELE AP1S3 MCHR1 PTPN18 ACE CASP5 STING1 IL18BP IFNA1 NLRP7 SIVA1 OAS1 HLA-DQA1 NOD1 UNC13D PPARA RNF31 TNFAIP3 ELF4 ARRB2 ZMYND11 MLPH SPON2 WAS IRAK4 DEFB4A C12orf57 POMP CD24 IL33 CD4 FADD IL17D YWHAH BCAR1 PSMB9 LPIN2 BIRC5 CD86 IL1RN ADIPOQ LACC1 PDCD1 IL17RD P2RX7 IFNAR1 CXCR6 SAA4 NLRP12 BIRC3 ENAM CHIT1 APOH IL6 PYDC2 QDPR MAPK1 VEGFA THSD7A P2RX5 PTPRC DDC STAT3 TLR8 PECAM1 DSG3 YWHAE TLR7 BMP2 CDKN3 CXCR3 KLRB1 LYST IFI16 SACK1H RELCH IL36B PSTPIP1 STIM1 FGF2 CARD14 IL1B F3 IL9 XDH MMP10 ATN1 CEBPE PIK3AP1 CCL2 STX11 NLRP14 IREB2 CCL27 RFPL4A TET2 PRF1 KIR3DL1 FHIP1B CXCL1 SOCS1 ENTPD1 IL36A OR2B11 CD274 EGFR CD69 UTS2 CIITA NEK7 CD27 ELANE RIPK2 HLA-DQB1 IL2 AKT1 U2AF1 RPS4Y1 FBLIM1 IFNG CALCA ITGAM DNASE2 CCL4 CXCL8 C4B TAC1 ACP1 AP3B1 TNFRSF11A SLAMF8 SAA2 CCR6 IL36G GSDMD ASXL1 SHARPIN CSK JAK1 ERAP1 CHI3L1 IL12RB2 CASP8 FST NLRP2 NLRC3 CASP7 SH3BP2 ZNF7 PTPN12 ITK DIP2C SCNN1A IFIH1 C2orf69 CAV1 SPATA2 NAMPT CASP3 IL23A MAPK8 SLPI SIAE RAG1 AIM2 IL1RAPL2 CD8A MC1R P2RX4 CCL18 NAGS CCL11 DDIT4 IL18 IL10 CAT AHR HLA-DRB1 RHO MALT1 TRIP10 CD1E F12 KIR2DS2 S100A4 CAPN5 SERPINB4 ICAM1 STAT2 XRCC1 PMEL TNFRSF1B BIRC2 NLRC4 IFNA2 VCAM1 PNPT1 ZRSR2 ADA SH2D1A CYBB YWHAG IFNB1 CXCL9 MIF CGAS IL33R WDR1 NOD2 PTK2B DHX58 RETN IL2RA DUSP1 ATG16L1 POLA1 H2AC18 CLEC12A NPY PTGS1 CCR8 IRAK1 CD80 POMC HAMP USP21 ABCB1 YWHAZ LCE3C IL1R1 TNFRSF1A XIAP SUMO2 HLA-G IFIT1 IL36RN FDFT1 SERPINB9 PTK2 FOSL1 AICDA MYD88 TNF PYCARD TNIP1 JAK2 MAPK14 LSM11 EIF2AK2 HMGCR NRP1 ALG6 SAMD9L DCT RELA CD40LG BLOC1S6 SAMHD1 NFE2L2 TPO VEGFC HSPA4 MMP9 PCBD1 IL24 TLR2 IL26 MITF PRTN3 GLA MBP CARD8 SFTPD TRAF6 IL2RB PTH G3BP1 SLC29A3 CD68 RNASEH2A OTULIN TRNT1 COPA IL17A CCL5 CXCL5 ISG15 PIGA CDC42 SGSH AIRE PRDX5 VASP CASP1 DNMT3A TRIM21 RIGI RPL36A-HNRNPH2 LILRA3 PPARG NAIP STXBP2 FMR1 MPO YWHAQ TNFRSF8 CYLD AKT2 TRIM16

Column: 41598_2023_33759_MOESM3_ESM.xlsx-40_hub_CNO_genes-name; 41598_2023_33759_MOESM3_ESM.xlsx-40_hub_CNO_genes-shared_name
Caption: (Cytoscape plugin) to screen for key genes. The set of autoinflammatory genes (Supplementary Table **2**)  Supplementary Table 2
Genes (40): HNRNPH1 GSC2 CDC42EP4 LRBA C1GALT1C1 POLR2K APOB GLUD2 ACTG1 SPTBN2 RRS1 EDAR RANBP1 PARN GRIK1 NF2 PEG3 UTS2 SETD2 MPO CDK4 KDM5A AIMP1 SYT11 CCDC59 SP140 AAMDC ATP11B A1CF ACTN4 BMP2 ARHGAP26 ATP2A1 PDLIM7 MPRIP ZBED1 CDH2 SLC6A16 NXT1 ACP1

Column: 41598_2023_33759_MOESM3_ESM.xlsx-20_key_genes-gene
Caption: (Cytoscape plugin) to screen for key genes. The set of autoinflammatory genes (Supplementary Table **2**)  Supplementary Table 2
Genes (20): A1CF SYT11 KDM5A PEG3 NF2 PDLIM7 CCDC59 GSC2 ZBED1 AIMP1 ACTN4 APOB MPO NXT1 LRBA POLR2K RRS1 UTS2 ATP2A1 HNRNPH1

Column: 41598_2023_33759_MOESM3_ESM.xlsx-two_auto-inflammatory_genes-elements
Caption: (Cytoscape plugin) to screen for key genes. The set of autoinflammatory genes (Supplementary Table **2**)  Supplementary Table 2
Genes (513): ACP1 SUMO3 POLA1 S100A12 ZRSR2 IL6ST CCR6 PSMB9 NLRC5 RAC1 DRC11L ZFYVE16 IL13 UBA1 DPEP1 THSD7A STAT2 RNASEH2B CAT PTS TLR2 RFPL4A RNASEH2C LEP IL19 C1orf141 TNIP1 CSF2 SH2D1A ELF4 ITK MAPK8 TRIP10 CCL3 CD40LG SACK1H FFAR1 SAA1 APOH MMAB TLR9 IL24 TET2 SUMO2 MAP3K14 CAV1 BCAR1 TAC1 SERPINB4 SAA4 G3BP1 PPARA RIPK2 LTA ANXA5 DDIT4 CCL5 CYP27B1 HAMP COPA SIVA1 ALB CAPN5 PRDX5 U2AF1 PTH PMEL TGFBR1 ADA FDFT1 PRTN3 TNF ELANE TIRAP STAT1 JAK2 YWHAG CXCL5 SAMD9L ISG15 SLC29A3 NLRC4 NFE2L2 MAVS MPO EIF2AK2 ITGB2 SLAMF8 CD80 SYT11 ACTN4 FOSL1 RHO SLC11A1 MMP1 P2RX6 CD14 FADD C4B CCR5 MC1R PTPRC DDC AIRE TNFRSF11A FBLIM1 HMGCR IL1A IL17RD IL26 C2orf69 OR2B11 ENTPD1 CCL11 ADAR PRF1 PTGS1 L1TD1 TNFRSF1B LACC1 TBK1 IKBKB SAA2 IL18 STX11 VEGFC CXCL9 CASP1 TRAP1 BTNL2 CD1B CYBB FAS ASXL1 RBCK1 P2RX7 TRIM16 NLRP3 TLR3 VDR PIK3CA HNRNPH1 HLA-DQA1 NRP1 ATG16L1 IKBKG IREB2 ABCB1 NLRP6 CD28 NXT1 TPO MIF FFAR4 HLA-B RAG1 PDCD1 MYG1 SKP2 CXCL1 P2RX1 ZNF711 RNF31 IL4 HSPA8 PSTPIP1 SPON2 VASP UNC13D SEMA3A TAPBPL NLRP12 PTPN22 YWHAZ S100A8 CCL2 YWHAH CYLD KLRB1 UTS2 DNMT3A POMC SOCS1 CD1E LCN2 MEFV P2RX2 NAGS CCL27 PCBD1 VEGFA IL2RA WAS STING1 SELP BBOX1 TRPM2 NFKBIA FCGR3A SLC7A7 NLRP5 CASP5 SELE SCNN1A IFNAR1 DEFB4A CFI ALPL AP3B1 TYRP1 CD2 IL6 IL25 IL33 ICAM1 ATP2A1 MLANA MYD88 KIR3DL1 TREX1 NLRP14 KIR2DS2 IL2RB FASLG OTULIN YWHAQ IL37 SERPINE1 POLR2K RAB27A P2RX3 IFI16 CHIT1 IL12RB2 TNFSF11 CD69 RNASE3 POMP S100A9 MMP26 RIGI MAPK1 DKK1 STXBP2 GLA AKT2 SPP1 ITGAX PLCG2 GSDMD C5AR1 BANF1 STAT5A MITF P2RX4 IL36RN CDKN3 PSMB4 PTPN18 CARD16 AZU1 TNFAIP3 PSMC5 XDH BIRC2 IFNG NF2 CASP7 FCGR1A STIM1 SGSH QDPR RIPK3 CIITA WDR1 TREM1 CHI3L1 IL36B SFTPD CLEC2D BIRC3 RPL36A-HNRNPH2 ACE CCDC59 ADA2 IFNA2 CXCL10 RRS1 PPP6C MBP IL5 IL36G BMP2 HLA-G YWHAB AIMP1 PNPT1 CXCR3 NFKB1 BIRC5 FST NAIP TPPP2 PSMG2 DNASE2 OAS1 IL12RB1 PIGA CDC42 AICDA SAMHD1 IL27 ERAP1 IL1RN LILRA3 NLRC3 PTPN6 DYNLT1 FMR1 USP18 JAK1 PTPN12 IL17D SH3BP2 F12 BAG4 IRAK4 NGLY1 USP21 RELCH TICAM1 PSMB10 CARD14 STAT3 PYDC2 KITLG TNFRSF8 CRP CD27 SERPINB9 NLRP7 CD68 CD24 TRIM21 CXCR6 MVK MALT1 ITPKC RHOA CALCA IL36A H2AC18 TNFSF13B RIPK1 IL1B DUSP1 CD1A CSF1 LPIN2 CD274 MMP9 ARRB2 IFNB1 HSPA4 ADIPOQ PTK2 SELL PSMB8 PAH FOXP3 RPS4Y1 A1CF F3 IL9 PYDC1 MEGF6 PIK3AP1 INS ATRIP TLR8 PECAM1 IL1R1 MLPH NEK7 CSK SCGB1A1 SERPINA3 IFIH1 VCAM1 YWHAE HLA-DQB1 CASP8 CARD8 FGF2 CCL18 TRNT1 PTGS2 NLRP1 SPHK2 ALG6 PPARG FHIP1B CD8A LRBA NOD1 ICOSLG NPY MMP10 IRF3 TXN AP1S3 AKT1 MAPK14 CYBC1 SIAE LCE3C DSG3 IL23A C12orf57 IVNS1ABP ENAM GSC2 PDLIM7 KDM5A CXCL8 IL10 XIAP CASP3 SIGLEC5 CCL4 IFNA1 IL15 APOB HLA-DRB1 ZNF7 IRAK1 SPATA2 PSMA3 C5AR2 RELA DHX58 ADAM17 TG IL17A IL33R LCE3B UBA7 MCHR1 TNFRSF1A CLEC12A DPP9 CEBPE SHARPIN PEG3 P2RX5 XBP1 IL1RAPL2 RPTOR CASP6 NAMPT CD1C DCT MAPRE2 RETN NLRP13 IFIT1 GZMM XRCC1 PTK2B ITGAM IL22 IL18BP PLA2R1 CSF3 IL2 IFNGR2 TLR4 AIM2 ZMYND11 TLR7 LSM11 OTULINL HLA-A ZBED1 AHR GZMA ALOX5 CD86 ACTR3 LYST CTLA4 S100A4 IL38 BLOC1S6 NOS2 RNASEH2A BGLAP PSTPIP2 DIP2C CIRBP PYCARD NLRP2 TYR IL36R CD4 EGFR ATN1 SLPI NOD2 CCR8 TRAF6 CGAS PSMD12

Column: 41598_2023_33759_MOESM2_ESM.xlsx-The_intersection_of_DEGs_and_WG-elements
Caption: module with the highest correlation with CNO was blue, r = 0.46, P = **1**  Supplementary Table 1
Genes (426): PARP4 PCLO RNF10 EDC4 SMC1A POP7 ARHGAP32 GRIK1 PNMT VSIG4 USP18 AP1S1 TRIM32 CACNB2 GSTA4 CDKN2A COL1A1 ROCK1 COMMD5 ABO DEXI SYNRG SCT HDAC1 RTL8A ZBED1 VPS45 CRYBG1 BKGD EDEM1 MPI STEAP1 USH1C LDLRAD4 UBXN8 DGCR2 ATG12 NBEA ASIC2 RAC1 YKT6 HIRA LATS2 CCDC59 LST1 DDX25 NDUFS4 BMP2 ARC CYFIP1 TAGLN HRH3 GNAS AOC3 PFDN5 NXPH4 RAP2A RBM15B DDX3X H2BC13 ARHGAP26 KDM6B POU3F1 EPHA4 GYPA NXPH3 ADM DUS4L ZDHHC1 CA4 ABCC2 H1-3 ATG5 IL18RAP H1-0 NMI ACYP2 INSL4 SERPINE2 RANBP1 NOLC1 SLC6A16 HLA-DRB4 HABP4 NUBP1 HACD1 CNPPD1 EPHB4 CNTNAP2 XAGE2 FCAR SOCS1 MSC PARN RIPK2 GNG10 SLC37A4 IL18BP CASP10 PEG3 SP140 DHH HLA-G SIPA1 DSCAM CDK4 KCNC3 GRK4 GRB7 MYO18A ENTPD2 OBSL1 ADAMTSL2 OR1D2 ATP11B SETD2 THYN1 STXBP3 AIMP1 MMP11 MYL12A CDC42EP4 MRPL18 FABP2 NIT1 APOB G6PR UHRF1 F8 NTMT1 BCL2L11 GSTA3 RNASE2 SLC13A4 CRYBA4 PZP METTL5 MSH6 PMF1 CHST5 ARHGEF9 MFAP5 CEP250 PDS5B A1CF ATE1 IDE RHBDL1 ALK MPRIP HMGN1 DNMT3L ADAM10 FBXO24 GSTM2 CCL1 SYNJ1 CAVIN2 VASP MALT1 POLR2K KAT5 RCOR1 RNF14 CDH2 OR1A1 PSAP LGALS7 AP3S1 ITGA8 RASGRP1 HGS GMFB ALAS1 SLC6A2 ACOX1 CDK11B OR12D1 CEPT1 MSL3 ASS1 SLC16A4 EPHA5 SLC10A2 PTPRJ EFR3A TP53TG5 MID1 RAB5A SLC7A2 NF2 CLCNKB NXT1 AAMDC LAMC1 TMEM176B PPIG USP15 ENPP4 TAP1 CDK1 TNPO1 CDK9 PLPBP BMP3 RRS1 CNOT4 NLRP1 C8B PAK4 FEN1 IL33R PRSS23 ALDH4A1 PAX4 ACTN4 CD72 CCNC ZBTB21 RARA MAPK8IP3 HCFC2 RNASE3 C1GALT1C1 TRPC3 SLC13A1 CD36 ACP3 ACO1 DGKQ EIF2B4 DBNL MRPS28 CDH6 IFI27 MPP1 SLC34A1 APBA1 CACNB4 PARK7 AEBP1 PRPH EWSR1 NAAA ATP5PO APBA3 S100A10 NENF ABL1 PPM1B MEST PAK2 RPS28 TSPAN31 SYT11 CTBP1 CHRNA4 F10 HMGCS2 XRCC6 TRIM28 LPCAT3 CSTA SLC35D1 PRPF19 GSTZ1 GCSH EPHB3 RRM1 NUP210 CCND1 UST PEX16 GADD45G DYRK1B UTS2 POP1 AFF3 CCK ZNF146 PLEKHA6 LRCH1 EMP3 FAM168A TMEM187 CD5L SNRPD2 NR4A3 MOV10 PFDN2 CREB1 ZNF211 KIF11 DHX34 IGL NRF1 CXCL2 GZMB UBE4A ZNF232 SPRR1B STARD10 DNAH9 SFTPD GRIK3 ATP12A REV3L ACTG1 RUNX1 ARF5 CLDN9 APBB1 SPTBN2 ITGB5 EXO1 ACTC1 MAGEB1 CCNA2 LYN ATP2A1 SHH CCL7 ST3GAL2 CHST6 TRDN TRAF3 HNRNPH1 MPO SPCS2 FBXL2 CBLIF ATG2A BCAM HMGXB3 RNF6 GRIN2B OR1F1 MIA POC1A CTDNEP1 MED27 ZMYM5 ACTN1 GSC2 TIPARP SV2C MUSK PPFIA1 PHF8 KLRC4 APOA1 EZH1 BDKRB2 GRID1 RBPJ TAS2R4 NOG IL4 SUOX PMVK MXD1 FAU OSGIN2 CIB2 ST3GAL4 ZNF285 NOMO1 CNOT9 TMBIM6 DAPP1 CACNG3 TXK ST8SIA4 PEX7 LCE2B TFAM RPL14 HMG20A CA2 GLUD2 CALM3 EDAR STAT6 H2AC8 PLCB1 ALG6 ACAD9 OAS2 MAP4K1 CDH9 S1PR4 SSPN IRS2 ACP1 HMBS SEPTIN6 SYNGR2 KIF23 GTPBP8 MYL3 LRBA SIGMAR1 HCLS1 SS18 AFM POLA1 SEPTIN7 CPNE3 POTEH MINAR1 KIR3DL1 STARD8 KDM5A SALL2 PIK3CG PDLIM7 GGA3 ACTL6A KIR3DS1 GPR68 MRPL13 CYTH3 DLEC1 FGF3 POU2F3 CETN2
